Paper: PMC10905351
Gene lists read by software from the paper's tables and supplementary files (Rummagene). Names were converted to human gene symbols, whatever the organism studied; row order is not kept.

Column: CPR-57-e13557-s002.xlsx-Supplemental_Table2-Unnamed_6
Genes (174): ACE2, ACTN1, AEBP1, ANKRD33B, APOA1, APOLD1, AREG, ARFGEF3, ASPN, BCL2, BEX1, BGN, BTG2, CA14, CA3, CADPS, CASQ1, CAVIN1, CCDC146, CCDC80, CCND1, CDCA2, CDKN1A, CEBPD, CENPA, CHRM2, CLIC6, COL15A1, COL1A1, COL1A2, COL3A1, CORIN, CRIM1, CXCL12, CXXC5, DCN, DIO2, DPF3, DPYSL3, DUSP1, DUSP2, DUSP5, EMC3, EPHA4, EXOC6B, F3, FABP2, FAM13B, FARP1, FBXO32, FBXO9, FGF12, FILIP1L, FN1, FNBP4, G0S2, GASK1B, GATD3, GJA1, GNG11, GOLGA8B, GPC1, HDAC9, HLA-A, HLA-B, HOPX, HSPA2, IGFBP2, IGSF1, INPP4B, IRX6, KCNIP2, KCNK6, KIF13A, KMT2A, LRMDA, LTBP1, LUM, MAGI1, MAP2, MAP3K7CL, MAP4K4, MGLL, MGP, MID1, MT1E, MT1G, MT1X, MT2A, MT3, MYBPC1, MYOCD, MYOF, NAV1, NEB, NES, NIN, NMRK2, NPPA, NPPB, NPR3, NRP1, NSG1, OTUD1, PACRG, PACS1, PATL2, PCDH8, PCLO, PCNX4, PDE1C, PDE4B, PDLIM7, PEBP4, PHLDA1, PIK3IP1, PLCE1, PLK2, PROS1, PROX1, PTGER3, PTN, RASD1, RASL11B, RBM3, RBMS3, RGS5, RIIAD1, ROPN1B, RTN4, RUNX1T1, S100A11, S1PR1, SCGB1D2, SEMA5A, SLC27A6, SLC35A3, SLITRK4, SOX4, SPARC, SYNPO2L, TBX3, TCF4, TDRD9, TENT5B, TGFB2, THBS1, THBS4, TIMP1, TIMP2, TINAGL1, TKTL1, TM7SF2, TMEM107, TMEM176A, TMEM176B, TNFAIP8, TNNT1, TPM3, TPRKB, TRIB1, TRPM7, TTLL7, TUBA3D, UACA, UCHL1, UCP2, VIM, WASL, XPO4, YPEL2, ZFP36, ZFP57, ZMYND8

Column: CPR-57-e13557-s007.xlsx-Supplemental_Table3-Unnamed_8
Genes (42): ADRB2, AXL, BDNF, C5AR1, CADM1, CD44, CD46, CD55, CD74, COL21A1, COL4A1, COL4A2, COPA, CXADR, DSC1, DSC2, EFNA5, ERBB4, FGF1, FGF18, FGF2, FGFR1, FLT1, FN1, GRN, HLA-C, IGF1, IGF2, JAM3, LAMC1, LAMP1, MERTK, NCAM1, NPPA, NPPB, NRP1, PROS1, SIRPA, THBS1, TNFSF12, VEGFA, VTN

Column: CPR-57-e13557-s007.xlsx-Supplemental_Table3-Unnamed_9
Genes (32): ADGRE5, APP, AXL, BDNF, CADM1, CD47, COPA, DPP4, DSG2, EPHA4, EPHA7, FAM3C, FGF9, FGFR1, FLT1, GAS6, HBEGF, IDE, IGF1R, IGF2R, JAG1, JAM3, KDR, NCAM1, NECTIN3, NPR3, RPS19, SORT1, TGFBR3, TNFRSF12A, VEGFA, VEGFB

Column: CPR-57-e13557-s001.xlsx-HCM_DEGs_Annotation-MyList; CPR-57-e13557-s001.xlsx-HCM_DEGs_Annotation-Gene_Symbol
Genes (128): ACE2, ACTN1, AEBP1, ANKRD33B, APOA1, ARFGEF3, ASPN, BCL2, BEX1, BGN, CA3, CADPS, CASQ1, CAVIN1, CCDC80, CCND1, CENPA, CHRM2, CLIC6, COL15A1, COL1A1, COL1A2, COL3A1, CRIM1, CXCL12, CXXC5, DCN, DIO2, DPF3, DPYSL3, EPHA4, EXOC6B, F3, FAM13B, FARP1, FBXO32, FBXO9, FILIP1L, FN1, FNBP4, G0S2, GASK1B, GJA1, GNG11, GOLGA8B, GPC1, HDAC9, HLA-A, HLA-B, HSPA2, IGFBP2, IGSF1, INPP4B, IRX6, KCNK6, KIF13A, KMT2A, LTBP1, LUM, MAGI1, MAP2, MAP3K7CL, MAP4K4, MGLL, MGP, MID1, MYOCD, MYOF, NAV1, NEB, NES, NIN, NMRK2, NPPA, NPPB, NPR3, NRP1, PACS1, PCLO, PCNX4, PDE1C, PDLIM7, PHLDA1, PIK3IP1, PLCE1, PLK2, PROS1, PROX1, PTGER3, PTN, RASL11B, RBM3, RBMS3, RGS5, RTN4, RUNX1T1, S100A11, S1PR1, SEMA5A, SLC27A6, SLITRK4, SOX4, SPARC, SYNPO2L, TBX3, TCF4, TGFB2, THBS1, THBS4, TIMP1, TIMP2, TINAGL1, TM7SF2, TMEM176A, TMEM176B, TNNT1, TPM3, TRPM7, TTLL7, UACA, UCHL1, UCP2, VIM, WASL, XPO4, YPEL2, ZFP57, ZMYND8

Column: CPR-57-e13557-s001.xlsx-NC_DEGs_Annotation-MyList; CPR-57-e13557-s001.xlsx-NC_DEGs_Annotation-Gene_Symbol
Genes (46): APOLD1, AREG, BTG2, CA14, CCDC146, CDCA2, CDKN1A, CEBPD, CORIN, DUSP1, DUSP2, DUSP5, EMC3, FABP2, FGF12, GATD3, HOPX, KCNIP2, LRMDA, MT1E, MT1G, MT1X, MT2A, MT3, MYBPC1, NSG1, OTUD1, PACRG, PATL2, PCDH8, PDE4B, PEBP4, RASD1, RIIAD1, ROPN1B, SCGB1D2, SLC35A3, TDRD9, TENT5B, TKTL1, TMEM107, TNFAIP8, TPRKB, TRIB1, TUBA3D, ZFP36

Column: CPR-57-e13557-s009.xlsx-UP-Supplemental_Table_5_Core_up-regulated_genes_revealed_by_comparative_analysis; CPR-57-e13557-s008.xlsx-UP-Unnamed_1
Genes (649): ABCB4, ABHD11, ACAA2, ACADL, ACE2, ACKR3, ACSL6, ACTA1, ACTC1, ACTN1, ACVR2B, ADAM19, ADAMTS1, ADGRL3, ADPRHL1, AEBP1, AGMO, AHNAK, AHR, AJUBA, ALPK3, ANAPC11, ANGPTL1, ANKRD1, ANKRD33B, ANKS4B, ANTXR2, APOA1, APOD, ARFGEF3, ARHGAP1, ARL2, ARL4A, ARSJ, ASAH1, ASB18, ASPM, ASPN, ATP2A1, ATP5F1B, ATP5F1E, ATP5IF1, ATP5MC1, ATP5MC3, ATP5ME, ATP5MF, ATP5PD, ATP5PF, ATP5PO, ATP8B1, ATRNL1, AURKAIP1, B2M, BACH2, BBS10, BCL2, BDNF, BEX1, BGN, BHLHE41, BICD1, BMAL2, BRINP1, BRSK1, BTF3, BTG1, BUD31, C10orf71, C11orf68, C14orf132, C16orf89, C1QBP, C5AR1, C6orf62, CACNA2D1, CADPS, CALM3, CALR, CAMK2B, CAPN3, CATSPER2, CAVIN2, CC2D2A, CCDC136, CCN1, CCND1, CCND2, CCNI, CD151, CD44, CD63, CD74, CD81, CDC42EP3, CDCA3, CDKN2C, CENPA, CENPX, CFL1, CFL2, CHCHD2, CHD4, CHMP2A, CKB, CLU, CMYA5, CNKSR2, CNNM2, CNTN4, COL16A1, COL4A1, COL9A1, COMMD8, COX4I1, COX5B, COX6A1, COX6A2, COX7A2, COX7B, COX7C, COX8A, COXFA4, CPED1, CREB5, CRIM1, CRIP3, CRYAB, CRYM, CSRP1, CST3, CTSD, CTSF, CXCL12, CYB5R3, CYC1, CYCS, CYP2J2, CYS1, DAZAP2, DBI, DBP, DCBLD2, DCLK1, DCLK2, DDAH1, DDIT3, DDR1, DDX60, DEPP1, DGKH, DHRS3, DIAPH3, DIXDC1, DLGAP1, DNAAF3, DNAJA4, DNAJB2, DOK5, DPY19L2, DPYSL3, DSC2, DST, DUSP26, DYNLL2, DYRK2, ECHS1, ECT2L, EEF1A1, EEF1B2, EEF2, EFHD1, EID1, EIF1, ELK3, EMC6, EML6, ENTREP1, EPHA4, EXOC6B, EXT1, FABP3, FABP4, FAM13C, FAM186A, FAM32A, FARP1, FAT3, FAT4, FAU, FBLN1, FBXO32, FGF1, FGF18, FGF2, FHAD1, FHL1, FILIP1L, FNBP4, FRY, FSIP1, FTH1, FXYD1, FZD1, FZD4, FZD7, G0S2, GAB1, GABARAPL2, GABPB2, GABRA4, GABRE, GADD45A, GADD45B, GADD45GIP1, GAPDH, GATM, GHITM, GJA1, GLRB, GNG11, GPC1, GPR176, GPX3, GPX8, GRIA3, GRN, GSN, GSTO1, GSTP1, GUK1, H2AJ, H3-3B, HBEGF, HDAC9, HEG1, HERPUD1, HES1, HESX1, HEXIM1, HHATL, HIGD1A, HIGD2A, HIP1, HLA-A, HLA-B, HLA-C, HLA-DRA, HLA-E, HMGA2, HMGB2, HMGN1, HMGN2, HNMT, HNRNPK, HPGD, HSP90AA1, HSP90AB1, HSPA2, HSPA5, HSPA8, HSPB6, HYAL4, ICMT, ID2, IDH3B, IER3, IER5, IFI27, IFIT2, IGFBP2, IGFBP6, INHBA, INPP4B, INPP5F, IRF2BPL, IRX6, ISCU, ITGA1, ITGA9, ITM2B, JAK2, JUND, KALRN, KANK2, KBTBD12, KCNA4, KCNC4, KCNK6, KCNMB4, KIAA0319L, KIF13A, KIF5B, KLF5, KLHL34, KLHL4, KPNB1, KRT10, LAMTOR5, LARP1, LGALS1, LGALS3BP, LIMA1, LMOD2, LRRC10, LTBP1, LTBP3, LUM, LYNX1, MAFK, MAGED2, MAGI1, MAMLD1, MAP1A, MAP1B, MAP2, MAP2K5, MAP3K7CL, MAP4, MAP4K4, MASP1, MATN2, MB, MBP, MCAM, MCF2, MCF2L2, MDFIC, MED12L, METRNL, MFAP4, MFGE8, MGAT3, MGAT4B, MGLL, MGP, MID1, MIS18BP1, MLLT3, MMP2, MNS1, MPC1, MRFAP1, MRPL46, MRPL55, MRPS24, MT1E, MT1X, MTURN, MYL12A, MYL12B, MYL2, MYL7, MYO1C, MYOF, MZT1, NAB1, NACA, NAV2, NCR3LG1, NDUFA1, NDUFA13, NDUFA3, NDUFB10, NDUFB11, NDUFB4, NDUFB7, NDUFB9, NDUFC2, NDUFS3, NDUFS5, NES, NEU1, NHP2, NIBAN1, NME2, NOVA1, NPPA, NPPB, NPR3, NR3C1, NRXN3, NT5C2, NUCLEOLIN, NUPR1, OAZ1, ODAD2, OGN, ORMDL3, OSGIN2, OTUD1, OXCT1, P2RY1, P2RY14, P3H2, PACS1, PAK1, PARK7, PARP14, PCBP1, PCDH15, PDE1C, PDRG1, PEBP1, PERP, PEX12, PFDN5, PFKFB1, PFN1, PGR, PHB1, PHF21B, PHLDA1, PHLDB2, PHPT1, PIK3IP1, PKD2, PLCE1, PLEC, PLK2, PLN, PNCK, POLR2L, PPDPF, PPIF, PPP1R36, PPP1R9A, PPP2R2B, PRDX1, PRDX2, PRDX3, PRDX5, PRICKLE1, PRICKLE2, PRKAA2, PRKAR2B, PRMT2, PROS1, PRR16, PRRT3, PSMA7, PSMB4, PSMC5, PTGDS, PTGFRN, PYURF, RAB31, RACK1, RAP2A, RASL11B, RBMS3, RD3L, RFK, RHOBTB1, RICTOR, RIPOR2, RMND5A, RNASE1, RND3, RNF103, RNF217, RORA, RPL11, RPL13A, RPL14, RPL15, RPL19, RPL23, RPL34, RPL35A, RPL37A, RPL38, RPL4, RPL8, RPLP1, RPLP2, RPS12, RPS13, RPS16, RPS24, RPS27A, RPS4X, RPS5, RPS6, RRAS, RTN4, RXFP2, S100A1, S100A11, S100A13, S100A6, S1PR1, SAMD12, SAP18, SBDS, SCAND1, SEMA5B, SERF2, SERPINF1, SERTAD1, SET, SFRP1, SGCE, SLC24A2, SLC25A4, SLC25A5, SLC27A6, SLC30A1, SLC30A2, SLC35A4, SLC39A10, SLC39A6, SLC40A1, SLC43A2, SLC44A5, SLC47A2, SLC6A6, SLC75A1, SLC9B1, SLC9D1, SLF2, SLITRK4, SNCA, SNED1, SOCS2, SOD1, SOD3, SORBS2, SORT1, SOX4, SOX9, SPARC, SPATA6L, SPON1, SPTLC2, SRCIN1, SRP14, SSPN, ST8SIA2, STAT4, STK38, STK38L, STUB1, STXBP5, SUMO3, SYNGR2, SYNPO, SYNPO2L, SYNPR, TBCC, TCAP, TCEA2, TCEAL9, TEX9, TGFB2, TGFB3, TGOLN2, THAP7, THBS1, TIMM13, TIMP1, TINAGL1, TJP1, TLCD4, TM4SF1, TM7SF2, TMA7, TMCC3, TMEM109, TMEM141, TMEM176A, TMEM176B, TMEM203, TMEM219, TMEM43, TMEM44, TMEM47, TMSB4X, TNFRSF11B, TNNC1, TNNI3, TNNT1, TOMM5, TOMM6, TP53INP2, TPD52L1, TPI1, TPM3, TPST1, TPT1, TRAPPC5, TRIB1, TRIM41, TSC1, TSEN34, TTF2, TTLL7, TUBA1B, TUBA4A, TUBB, TUBB4B, TUFM, TUSC2, TYRP1, UACA, UBA52, UBB, UBC, UBE2M, UBL4A, UBL5, UBXN1, UCHL1, UCP2, UNC80, UPP1, UQCRB, UQCRFS1, UQCRQ, USP13, USP51, USP9Y, VAMP5, VGLL2, VIM, VSTM4, VTN, WDPCP, WEE1, WIPF3, WSB1, WTIP, XIRP1, XIRP2, XPR1, YIF1A, YPEL2, YWHAB, ZBTB37, ZBTB47, ZFHX3, ZFP36L1, ZMAT1, ZMAT3, ZNF423, ZNF441, ZNF596, ZNF704, ZNF727, ZNF730

Column: CPR-57-e13557-s009.xlsx-DOWN-Supplemental_Table_5_Core_down-regulated_genes_revealed_by_comparative_analysis; CPR-57-e13557-s008.xlsx-Sheet2-Unnamed_1
Genes (167): ACACB, ACYP2, ADGRD1, ALDH1L1, ANKRD2, APOLD1, ASPG, ATP2A2, AUTS2, AZGP1, BAIAP2, BID, BIRC3, BLM, CACNA2D3, CACYBP, CADPS2, CBR4, CCN5, CCND3, CDC42EP4, CFAP77, CHDH, CHL1, CHPT1, CHRNA7, CHST7, COL23A1, COPS5, CORIN, CPNE4, CPNE5, CSDC2, CSGALNACT1, DAAM2, DAPK2, DISC1, DLG3, DNM2, EDA, EIF4EBP1, ELL, ELL2, EPHB2, EPS15L1, FAM107A, FAM229B, FER1L6, FGF12, FHL2, FKBP5, GPC5, GPSM1, GRAMD1B, GRB14, GRK5, GRXCR2, GTF2IRD1, HIF3A, HIVEP3, HMGN3, HOPX, HPR, HS6ST1, HS6ST3, HSPA12A, IL1RAPL1, IL20RA, ITGA11, ITPK1, IZUMO4, KAT6B, KCND3, KCNIP2, KDM4B, KIF21A, KLHL25, KLHL31, KYAT1, LGR6, LMO1, LOXL1, LRMDA, LRRFIP2, MARK3, MITF, MLIP, MPP3, MTFR1, MYH6, MZT2A, NACC1, NCEH1, NECTIN1, NIPAL1, NPAS2, NSG1, P4HA1, PACRG, PAQR5, PARD3, PARD6B, PARVB, PBX1, PCNT, PCSK6, PDE11A, PDE7A, PDZRN3, PEBP4, PER1, PHACTR1, PHACTR3, PLIN2, PLIN5, PPP1R12C, PPP1R13B, PRDM16, PRDX6, PRELID2, PRIMA1, PRKCE, PRKG1, PTDSS1, PTPRG, QPCTL, QSOX1, RBFOX1, RHBDL3, RHOD, SACK1B, SAMHD1, SAT1, SBK3, SCAPER, SDK1, SELENBP1, SEPTIN4, SGCD, SGPP2, SH3BP2, SLC30A10, SLC5A1, SMARCD2, SMPD4, SMYD3, SNX22, STARD13, TDRD9, TMEM100, TMEM120B, TMEM178B, TMEM51, TMEM65, TNFAIP8, TOB2, TRPM7, TSPEAR, TSPYL2, TUBA3D, WASF1, WWOX, ZBTB16, ZC3H11B, ZFYVE28, ZNF143, ZNF189

Column: CPR-57-e13557-s004.xlsx-HCM_subpopulation_DEGs-Supplemental_Table_7_Differential_expressed_genes_between_subpopulations_of_HCM_cardiomyocytes
Genes (547): ABCC5, ABCC9, ABCD2, ABHD18, ABHD5, ABITRAM, ABRA, ACACB, ACE2, ACOT11, ACSF3, ACTA1, ACTC1, ACTN1, ADAMTS15, ADM, ADRB1, AFF4, AHI1, AKAP6, ALCAM, ALKBH5, ALPK3, AMMECR1, ANGPT1, ANK3, ANKRD17, ANKRD36C, AP3D1, AREG, ARFGAP2, ARFGEF2, ARGLU1, ARHGEF6, ARL5B, ART3, ASAP1, ASH1L, ASXL2, ATF3, ATF7IP2, ATOSA, ATP2B4, ATXN1, BAZ2B, BBLN, BDP1, BEX1, BHLHE41, BIRC6, BLM, BLTP1, BPTF, BRD2, BTG2, BUD31, C18orf32, C19orf18, C1orf105, C5orf46, C6, CA3, CACNA1C, CACNB2, CADPS, CAMTA1, CAPN3, CBLB, CCDC146, CCNI, CCNL1, CCNL2, CCSER1, CDC42BPA, CDCA2, CDCA7L, CDKAL1, CEBPD, CELF2, CENPA, CEP85L, CERS5, CFAP20, CFAP70, CFLAR, CHD9, CHST9, CIMAP3, CITED2, CKAP2, CKB, CKM, CLASP1, CLGN, CLK1, CNST, CORIN, COX6A1, CPED1, CPNE4, CPNE5, CPQ, CREBBP, CRIP3, CTSD, DCN, DCP1B, DDAH1, DDIT3, DDR2, DDX17, DDX3X, DENND1B, DEPP1, DES, DGKH, DLC1, DLG2, DNAAF9, DNAJB1, DNAJC12, DPH3, DPY19L2, DST, DUSP1, DYNLL1, DYNLT3, ECT2L, EEF1A1, EFHC2, EGLN3, EGR1, EGR2, EGR3, EIF4A3, ELOB, EMC10, ERRFI1, ESRRG, ETFRF1, ETV1, EXOC6B, F5, FAM13B, FARP1, FBN2, FGD4, FGF12, FGF7, FHIT, FKBP5, FNBP4, FOS, FOSB, FOSL2, FPGT-TNNI3K, FRMD3, FRMD4B, FRYL, FTH1, FUS, FYB2, G0S2, GABARAP, GADD45B, GADD45G, GAPDH, GARNL3, GAS6, GASK1B, GATM, GJA5, GLA, GLG1, GOLGA8B, GPRIN3, GRIN2A, GSDMC, GSN, GUCY1A1, H2AC25, H2BC5, HAPLN3, HEG1, HERC1, HES1, HEY2, HIF3A, HMGCS2, HNRNPU, HPS4, HRC, HSPA1A, HSPA1B, HSPB6, ID2, IER2, IFIT1, IFRD1, IGF2R, IL1RAPL1, INSR, INTS6, INTU, IRF1, ITGAE, ITGB6, ITPR2, ITPRID2, JAK2, JUN, JUNB, JUND, KANSL1, KAT6B, KCNMB4, KDM5A, KIF1C, KLF10, KLF2, KLF4, KLHL15, KMT2A, KMT2C, LACTB2, LAMA2, LAMB2, LARP4B, LDB3, LDLRAD4, LRMDA, LSAMP, LSM1, LUC7L3, LYAR, MACF1, MAFB, MAGI1, MAGIX, MAP2, MAP3K2, MAP3K7CL, MARK3, MB, MCAM, MDN1, MED13L, METTL5, MICAL3, MID1, MID1IP1, MKKS, MLF1, MLLT11, MOK, MORN4, MPP3, MRNIP, MROH7, MT-ATP6, MT-ATP8, MT-CYB, MT-ND1, MT-ND2, MT-ND3, MT-ND4, MT-ND4L, MT-ND5, MT1X, MT3, MTSS1, MYBL1, MYBPC1, MYH6, MYH7, MYH7B, MYL12A, MYL2, MYL3, MYL4, MYLIP, MYLK3, MZT2A, NABP1, NALCN, NAMPT, NAV1, NBEA, NBEAL1, NCBP1, NCOR1, NDUFAF2, NDUFB4, NDUFV1, NEB, NEK1, NEK10, NES, NFAT5, NFE2L3, NFIL3, NFKBIZ, NHP2, NIN, NIPBL, NKTR, NPIPB5, NPPA, NPPB, NR2C2, NR4A1, NR4A3, NSD3, NTN4, NUCB1, NUFIP2, OBSCN, OGT, OST4, P4HA1, PAG1, PBDC1, PCDH7, PCDH9, PCDHGA10, PCDHGA3, PCF11, PCM1, PCNT, PCNX4, PDCL3, PDE1A, PDE3A, PDE4D, PDE7A, PDE7B, PDK4, PDLIM3, PEBP4, PEG10, PER2, PFKFB2, PHACTR3, PHC3, PHIP, PHLDB2, PIAS2, PIGA, PLAG1, PLCE1, PLEKHA3, PLPP5, PNISR, PNMT, POLG2, PPARGC1B, PPP1R10, PPP1R12A, PPP1R13B, PPP1R15A, PPP1R1C, PRELID2, PROS1, PROX1, PRRC2C, PRX, PSMA6, PTBP2, PTCH2, PTDSS1, PTGDS, PTMA, PTP4A3, PTPRM, PXYLP1, PYGB, RAB11FIP1, RALGAPA1, RASD1, RASGEF1B, RASL11B, RBBP6, RBM20, RBM26, RBM28, RBM6, RBMS1, RCAN1, RERE, RETREG1, REV3L, RGS2, RHOB, RICTOR, RIF1, RNF207, RNPC3, RO60, ROPN1, ROPN1B, RORB, RPAIN, RPL23A, RPL26L1, RPL30, RPL31, RPL36, RPL37, RPS23, RPS25, RRAD, RUNX1T1, RWDD3, S100A11, S100A13, S100A6, SAMD12, SAMTOR, SAT1, SCGB1D2, SDCBP, SEL1L2, SELENOK, SEMA3D, SEMA3G, SEMA4A, SEMA6A, SERTAD1, SESN1, SETX, SFPQ, SH3BGR, SH3KBP1, SHPRH, SIRAL2, SLC19A2, SLC1A3, SLC25A26, SLC25A36, SLC25A37, SLC27A6, SLC38A2, SLC44A1, SLC5A3, SLC7A6, SMCO1, SMG1, SNTA1, SOCS3, SOS2, SOX6, SPARCL1, SPATS2L, SPEN, SPHKAP, SPIDR, SQSTM1, SREK1, SRL, SRRM2, SRSF12, SRSF3, SRSF7, STEAP2, STK38L, STMN1, STX16, STXBP6, SYCP3, SYNE1, SYNE2, SYNPO, TACC2, TAF1, TAOK1, TCEAL3, TCF4, TENT5A, TENT5C, TFRC, TGFB2, TGFBR3, THBS1, THSD4, TIA1, TIFA, TIMM8A, TIMM8B, TIMP3, TIPARP, TKTL1, TMCC1, TMEM178B, TMEM50A, TMEM71, TNFAIP8, TNFRSF11B, TNFRSF12A, TNNI3, TNNT2, TNRC6B, TNRC6C, TOGARAM2, TPD52L1, TPM1, TPM3, TRIO, TRPM7, TSC22D1, TSLP, TSPAN7, TSTD2, TTC27, TTLL7, TULP2, UBB, UBE2Q2, UBL5, UBR4, ULK1, ULK4, UQCRHL, USP36, USP9Y, UTRN, VAMP5, VEGFA, VEGFB, VPS13A, VPS13C, WASL, WDPCP, WEE1, WIPI1, WSB1, XPR1, ZBED11, ZDHHC11B, ZDHHC13, ZDHHC17, ZFC3H1, ZFP36, ZFP36L1, ZFP36L2, ZMYND8, ZNF253, ZNF638
